Paper: PMC11730407
Source: Rummagene, which extracts columns of genes from supplementary tables. Genes are given as human symbols even where the study used another organism, and not in the table's order.

Column: medi-104-e41230-s001.xlsx-Table_S1-GOBP_ENDOSOME_TO_PLASMA_MEMBRANE_PROTEIN_TRANSPORT
Genes (17): AKAP5, ARHGAP44, ATP6AP1, GRIP1, GRIP2, GRIPAP1, LRRC7, NSG1, RAB11A, RAB7A, RAB8A, SCRIB, SORL1, TAMALIN, TRARG1, VPS35, ZDHHC2

Column: medi-104-e41230-s001.xlsx-Table_S1-GOBP_LATE_ENDOSOME_TO_LYSOSOME_TRANSPORT
Genes (21): ARL8B, C9orf72, CHMP1A, CHMP1B, CHMP2A, CHMP2B, CHMP3, CHMP4A, CHMP4B, CHMP4C, CHMP5, CHMP6, CHMP7, LRRK2, PLEKHM1, SNAPIN, VPS35, VPS39, VPS41, VPS4A, VPS4B

Column: medi-104-e41230-s001.xlsx-Table_S1-GOBP_LATE_ENDOSOME_TO_VACUOLE_TRANSPORT
Genes (36): BECN1, BECN2, CHMP1A, CHMP1B, CHMP2A, CHMP2B, CHMP3, CHMP4A, CHMP4B, CHMP4C, CHMP5, CHMP6, CHMP7, HGS, LEPROT, LEPROTL1, MVB12A, PIK3R4, PTPN23, SNF8, STAM, STAM2, TMEM50A, TMEM50B, TSG101, UBAP1, VPS25, VPS28, VPS36, VPS37A, VPS37B, VPS37C, VPS37D, VPS4A, VPS4B, VTA1

Column: medi-104-e41230-s001.xlsx-Table_S1-GOBP_MULTIVESICULAR_BODY_ORGANIZATION
Genes (32): CHMP1A, CHMP1B, CHMP2A, CHMP2B, CHMP3, CHMP4A, CHMP4B, CHMP4C, CHMP5, CHMP6, CHMP7, HGS, IST1, MVB12A, PDCD6IP, RAB11A, RAB27A, SNF8, STAM, STAM2, TSG101, UBAP1, VPS25, VPS28, VPS36, VPS37A, VPS37B, VPS37C, VPS37D, VPS4A, VPS4B, VTA1

Column: medi-104-e41230-s001.xlsx-Table_S1-GOBP_NEUROTRANSMITTER_RECEPTOR_TRANSPORT_ENDOSOME_TO_POSTSYNAPTIC_MEMBRANE
Genes (11): ARHGAP44, GRIP1, GRIP2, GRIPAP1, LRRC7, NSG1, RAB11A, RAB8A, SCRIB, TAMALIN, VPS35

Column: medi-104-e41230-s001.xlsx-Table_S1-GOBP_NEUROTRANSMITTER_RECEPTOR_TRANSPORT_POSTSYNAPTIC_ENDOSOME_TO_LYSOSOME
Genes (7): AP3D1, CACNG2, CACNG3, CACNG4, CACNG5, CACNG7, CACNG8

Column: medi-104-e41230-s001.xlsx-Table_S1-GOBP_POSITIVE_REGULATION_OF_EARLY_ENDOSOME_TO_LATE_ENDOSOME_TRANSPORT
Genes (9): DAB2, EZR, MSN, MTMR2, NF2, PTPN23, RAB21, RDX, VPS11

Column: medi-104-e41230-s001.xlsx-Table_S1-GOBP_REGULATION_OF_EARLY_ENDOSOME_TO_LATE_ENDOSOME_TRANSPORT
Genes (19): CHMP3, DAB2, DENND10, DNAJC13, EZR, MAP2K1, MAP2K2, MAPK1, MAPK3, MSN, MTMR2, NF2, PTPN23, RAB21, RDX, SNX12, SNX3, SRC, VPS11

Column: medi-104-e41230-s001.xlsx-Table_S1-GOBP_REGULATION_OF_ENDOSOME_ORGANIZATION
Genes (5): PRKN, RAB7A, SCARB2, SYNJ1, TOM1

Column: medi-104-e41230-s001.xlsx-Table_S1-GOBP_REGULATION_OF_ENDOSOME_TO_PLASMA_MEMBRANE_PROTEIN_TRANSPORT
Genes (5): AKAP5, ARHGAP44, GRIPAP1, TAMALIN, ZDHHC2

Column: medi-104-e41230-s001.xlsx-Table_S1-GOBP_REGULATION_OF_RETROGRADE_TRANSPORT_ENDOSOME_TO_GOLGI
Genes (7): ARFIP1, ATP9A, EIPR1, LRRK2, PRKN, RAB29, USP7

Column: medi-104-e41230-s001.xlsx-Table_S1-GOBP_SYNAPTIC_VESICLE_ENDOSOMAL_PROCESSING
Genes (9): AP1G1, AP3D1, EEA1, GRIPAP1, ITSN1, ITSN2, STX6, VAMP4, VTI1A

Column: medi-104-e41230-s001.xlsx-Table_S1-GOBP_VESICLE_MEDIATED_TRANSPORT_BETWEEN_ENDOSOMAL_COMPARTMENTS
Genes (48): AKTIP, ANKRD27, ATG14, BECN1, CHMP3, CORO1A, DAB2, DENND10, DNAJC13, EEA1, EMP2, EZR, FHIP1B, FLNA, HOOK1, HOOK2, HOOK3, KIF16B, LMTK2, MAP2K1, MAP2K2, MAPK1, MAPK3, MSN, MTMR2, MYO1D, NF2, PIK3C3, PIK3R4, PTPN23, PXK, RAB11A, RAB11FIP3, RAB21, RAB5A, RAB7A, RDX, RILP, SNF8, SNX12, SNX16, SNX3, SORL1, SRC, STX8, VPS11, WDR81, WDR91

Column: medi-104-e41230-s001.xlsx-Table_S1-GOCC_CORVET_COMPLEX
Genes (7): TGFBRAP1, VPS11, VPS16, VPS18, VPS33A, VPS33B, VPS8

Column: medi-104-e41230-s001.xlsx-Table_S1-GOCC_CYTOPLASMIC_SIDE_OF_ENDOSOME_MEMBRANE
Genes (7): CDIP1, LITAF, LITAFD, MICALL1, RAB21, RAB5A, SNX5

Column: medi-104-e41230-s001.xlsx-Table_S1-GOCC_ENDOLYSOSOME
Genes (29): ABCB6, AP2A1, AP2A2, AP2B1, AP2M1, AP2S1, ATG16L1, CLEC16A, CLTA, CLTC, CTSB, CTSK, CTSL, CTSS, HRG, LDLR, LGMN, PCSK9, PRKCD, RNF167, SLC15A4, SMPD1, TASL, TLR3, TLR7, TLR8, TLR9, TPCN1, TPCN2

Column: medi-104-e41230-s001.xlsx-Table_S1-GOCC_ENDOLYSOSOME_LUMEN
Genes (5): CTSB, CTSK, CTSL, CTSS, LGMN

Column: medi-104-e41230-s001.xlsx-Table_S1-GOCC_ENDOLYSOSOME_MEMBRANE
Genes (20): ABCB6, AP2A1, AP2A2, AP2B1, AP2M1, AP2S1, ATG16L1, CLEC16A, CLTA, CLTC, LDLR, PCSK9, RNF167, SLC15A4, TASL, TLR3, TLR7, TLR8, TLR9, TPCN2

Column: medi-104-e41230-s001.xlsx-Table_S1-GOCC_EXTRINSIC_COMPONENT_OF_ENDOSOME_MEMBRANE
Genes (5): GRIPAP1, PXK, SNX10, SNX16, WDR91

Column: medi-104-e41230-s001.xlsx-Table_S1-GOCC_MULTIVESICULAR_BODY
Genes (67): ABCA3, ABCB6, ACP3, APOE, ATP13A2, BACE1, BST2, CD300LG, CD63, CD74, CD79A, CHMP1A, CHMP1B, CHMP2A, CHMP2B, CHMP3, CHMP4A, CHMP4B, CHMP4C, CHMP5, CHMP6, CHMP7, COLEC10, CRHBP, CST7, CTSH, CTSL, ECPAS, EGFR, GFRA1, GIMAP5, HDAC6, HGS, LAMP1, LAPTM4B, LRAT, LRRK2, MBL2, NAPSA, NDFIP2, NEDD4L, NSG1, NSG2, PGA3, PGA4, PGA5, PMEL, PRKAR1A, PRKAR1B, RAB11A, RAB27A, RAB27B, SFTPA1, SFTPA2, SFTPB, SFTPC, SFTPD, SLC17A8, SLC2A4, SLC9A8, SORL1, STEAP3, TMEM9, TPT1, TSG101, VTA1, ZP2

Column: medi-104-e41230-s001.xlsx-Table_S1-GOCC_POSTSYNAPTIC_RECYCLING_ENDOSOME
Genes (8): ABHD17A, AKAP5, GRIPAP1, RAB11A, RAB11FIP3, RAB4A, STX12, ZDHHC2

Column: medi-104-e41230-s001.xlsx-Table_S1-REACTOME_SYNTHESIS_OF_PIPS_AT_THE_EARLY_ENDOSOME_MEMBRANE
Genes (16): FIG4, INPP4A, INPP4B, INPP5F, MTM1, MTMR10, MTMR12, MTMR2, MTMR4, PI4K2A, PI4K2B, PIK3C2A, PIK3C3, PIK3R4, PIKFYVE, VAC14

Column: medi-104-e41230-s001.xlsx-Table_S1-REACTOME_SYNTHESIS_OF_PIPS_AT_THE_LATE_ENDOSOME_MEMBRANE
Genes (11): FIG4, MTM1, MTMR2, MTMR4, MTMR7, MTMR9, PIK3C2A, PIK3C3, PIK3R4, PIKFYVE, VAC14

Column: medi-104-e41230-s001.xlsx-Table_S1-GOCC_EARLY_ENDOSOME
Genes (430): ABCA7, ABCB6, ABCB9, ACKR1, ACKR2, ACKR3, ACKR4, ADRB1, ADRB2, AKT2, ALS2, ANGPTL3, ANK2, ANKFY1, ANKRD13B, ANKRD27, ANXA1, ANXA2, AOC3, AP1AR, AP1B1, AP1G1, AP1M1, AP1S1, AP1S2, AP1S3, AP3B1, AP3B2, AP3D1, AP3M1, AP3M2, AP3S1, AP3S2, AP4M1, APBB2, APH1A, APOA1, APOA2, APOA4, APOA5, APOB, APOC2, APOC3, APOE, APP, APPL1, APPL2, ARC, ARF6, ARRDC3, ARRDC4, ASAH1, ASTN2, ATP11A, ATP11B, ATP11C, ATP13A3, ATP13A4, ATP6V0D1, ATP6V0D2, ATP7A, ATP9A, B2M, BACE1, BAIAP3, BLOC1S1, BLTP3B, BOK, C1orf210, C8orf44-SGK3, CACNG7, CAV1, CCDC154, CCDC93, CD1E, CD207, CD22, CD274, CD4, CD8B, CDC50A, CFTR, CHMP1A, CHMP3, CLCN3, CLCN4, CLCN5, CLIP3, CLN3, CLN6, CLTCL1, CLVS1, CLVS2, CMTM6, CNTNAP2, COMMD1, CORO1A, CTNS, CXCR4, CYTIP, DAGLA, DBNL, DERL1, DERL2, DIAPH2, DKK1, DNAJC13, DNER, DOP1B, DTX3L, DYSF, ECPAS, EEA1, EGFR, EHD1, EHD2, EHD3, EHD4, ENTR1, ENTREP1, EPHA3, EPHA4, EPHA8, EPHB1, EPS15, ERBB2, F2R, F2RL1, F8A1, F8A2, F8A3, FCGR1A, FGD2, FGD5, FIG4, FKBP15, FLOT1, FZD5, GGA1, GGA2, GGA3, GPER1, GPNMB, GPR107, GRIA1, GRIPAP1, HAP1, HAS3, HAVCR2, HFE, HGS, HLA-A, HLA-B, HLA-C, HLA-DRA, HLA-E, HLA-F, HLA-G, HPS3, HPS5, HPS6, HSD17B6, HSPD1, HTT, HYAL3, IFITM3, IGF2R, INPP4A, INPP5B, INPP5F, ITCH, KCNH1, KCNQ1, KDR, KIAA0319, KIF16B, KIFC1, KIR2DL4, KREMEN2, LAMP3, LAMP5, LAPTM4B, LDLR, LDLRAD4, LDLRAP1, LIPG, LITAF, LLGL1, LMTK2, LNPEP, LRP1, LRP6, LTF, MAGEL2, MAP2K1, MAP2K2, MAPK1, MAPK3, MARCHF1, MARCHF3, MARCHF8, MCOLN3, MELTF, MGRN1, MIB2, MICALL1, MLC1, MME, MMGT1, MON2, MR1, MTMR2, MTMR4, MVB12B, MYO1B, MYO1D, MYO5A, NAPEPLD, NCSTN, NEU3, NEURL1B, NEURL3, NF2, NIPA1, NIPA2, NISCH, NOX1, NRP1, NSG1, NSG2, NTRK1, NTRK2, NUMB, OCRL, OR51E2, OSBPL6, PACSIN2, PARM1, PCSK9, PDLIM4, PHB1, PHETA1, PHETA2, PI4K2A, PI4K2B, PICALM, PICK1, PIKFYVE, PLA2G4B, PLA2G4E, PLD3, PLD4, PLEKHA3, PLEKHF1, PLEKHF2, PLEKHJ1, PLPP2, PMEPA1, PML, PPP1R21, PRDX3, PSEN1, PSEN2, PTP4A1, PTP4A2, PTP4A3, PTPN1, PTPN23, PXK, RAB11FIP5, RAB14, RAB17, RAB1A, RAB21, RAB22A, RAB29, RAB31, RAB32, RAB38, RAB4A, RAB5A, RAB5B, RAB5C, RABEP1, RABEP2, RABGAP1L, RABGEF1, RAP1A, RAP1GAP, RAPGEF1, RASGEF1B, RBSN, RCC2, RCSD1, REP15, RET, RFTN1, RHOB, RHOD, RIN3, RND2, RNF11, RPS6KC1, RUBCN, RUFY1, RUSC1, SAMD9L, SERPINB1, SGK3, SH3GL1, SH3GL2, SH3GL3, SIAH2, SIGLEC1, SLC11A2, SLC15A4, SLC1A1, SLC2A13, SLC30A10, SLC31A1, SLC35D3, SLC39A14, SLC5A1, SLC5A7, SLC9A3, SLC9A6, SLC9A9, SNX1, SNX12, SNX13, SNX16, SNX17, SNX19, SNX2, SNX20, SNX21, SNX27, SNX3, SNX30, SNX31, SNX4, SNX5, SNX6, SNX7, SNX8, SORCS2, SORL1, SORT1, SPHK1, ST8SIA2, STAM, STAM2, STAMBP, STEAP2, STEAP4, STX12, STX6, STX7, STX8, SYNDIG1, TBC1D16, TBC1D2B, TBC1D3, TF, TFRC, TGFBRAP1, TICAM1, TICAM2, TLR3, TLR4, TM9SF4, TMEM108, TMEM127, TMEM163, TMEM165, TMEM184A, TMEM230, TMEM9B, TOLLIP, TOM1, TPCN1, TRAK1, TRAK2, TRIM27, TRIM3, TSG101, UBXN6, USP10, USP8, UVRAG, VAC14, VAMP3, VAMP8, VCAM1, VIPAS39, VPS11, VPS13B, VPS16, VPS18, VPS26A, VPS26B, VPS28, VPS29, VPS33A, VPS33B, VPS35, VPS41, VPS4A, VPS8, VTI1B, WASF2, WASHC1, WASHC2A, WASHC2C, WASHC3, WASHC4, WASHC5, WDFY1, WDFY2, WDFY4, WDR81, WDR91, WIPF3, WLS, WNT3A, ZFYVE16, ZFYVE26, ZFYVE28, ZFYVE9, ZMPSTE24

Column: medi-104-e41230-s001.xlsx-Table_S2-Genes
Genes (113): ABCB9, ACKR1, ACKR2, ACKR3, ACKR4, ADRB1, ADRB2, AKAP5, ANK2, ANXA1, AOC3, AP1S1, AP1S3, AP2S1, APOA1, APOB, ARC, ARRDC3, ARRDC4, ATP13A4, ATP6AP1, ATP6V0D2, C1orf210, CACNG4, CACNG5, CAV1, CCDC154, CD22, CD300LG, CFTR, CLCN4, CLN3, CLVS1, CLVS2, CNTNAP2, COLEC10, CORO1A, CRHBP, CXCR4, DNER, DOP1B, EGFR, EHD2, EIPR1, EPHA4, EPHA8, EPHB1, ERBB2, EZR, FCGR1A, FGD5, GIMAP5, GPER1, GRIA1, HAP1, HAS3, HOOK1, HSD17B6, HYAL3, ITSN1, KCNH1, KDR, KIAA0319, KIFC1, KIR2DL4, KREMEN2, LAMP3, LAMP5, LRAT, LRP1, LTF, MME, NOX1, NRP1, NSG1, NSG2, NTRK2, PARM1, PCSK9, PDLIM4, PLEKHF2, PLPP2, PRKN, PTP4A3, RAB17, RAB31, RABEP2, RAP1GAP, RET, RHOD, RUSC1, SIAH2, SLC2A4, SLC35D3, SLC5A1, SLC5A7, SLC9A9, SNX20, SNX31, ST8SIA2, STEAP4, SYNDIG1, TAMALIN, TF, TLR4, TMEM184A, TMEM9, TRARG1, VAMP8, VPS37D, WLS, ZDHHC2, ZP2

Column: medi-104-e41230-s001.xlsx-Table_S3-gene
Genes (61): ACKR3, ADRB1, AP3M1, AP3S1, APOA5, ARC, ATP13A2, CD1E, CD74, CD79A, CD8B, CHMP6, CLIP3, CLTA, CLTCL1, CORO1A, CST7, CYTIP, DERL1, EPHA3, EZR, GPR107, HFE, HLA-F, HYAL3, IGF2R, KIAA0319, LAMP3, LTF, MMGT1, MTM1, MTMR9, MYO1D, NIPA2, NSG2, OCRL, OR51E2, PDLIM4, PICK1, PLPP2, PTPN23, RAB1A, RILP, SCARB2, SFTPD, SGK3, SIAH2, SLC1A1, SNX3, STX7, TMEM163, TMEM165, TPT1, VPS35, VPS37D, VPS41, VTA1, WASHC5, WLS, WNT3A, ZP2
